Paper: PMC6700772
Source: Rummagene, which extracts columns of genes from supplementary tables. Genes are given as human symbols even where the study used another organism, and not in the table's order.

Column: 12885_2019_5982_MOESM1_ESM.docx-0-Gene_Symbol
Caption: According to our data, 759 genes had transcripts (**1**)  Table S1. Predicted and validated miR-182 targets upregulated after miR-182 silencing in one or both cell lines. Only transcripts with average expression at least 3, significantly up-regulated with a log FC > 0.3 are reported (val, validated target according to MiRTarBase; pre, TargetScan predicted target). (DOCX 148 kb)
Genes (232): RCHY1, GTF2E1, SSU72, PPP1R1C, IDS, HAPSTR1, PARPBP, COPS2, NEDD9, GMFB, PXK, FNDC3B, SLC25A30, ZNF253, NRP1, CYP1B1, CSGALNACT1, REEP3, ZNF460, BOD1L1, GOLM1, PRRT3, ZFAND5, CHMP1B, SSH2, IL6, SLAIN2, C1orf52, PPIL6, PPP3CB, INTS6, MRRF, TGFBR2, SAMD12, C1orf50, ZNF134, PIGA, ACP6, COG3, GSTM3, ANKHD1, SCN9A, EGFR, CPEB2, HSD17B12, FBXO32, RSRC2, EPM2AIP1, BRD4, FRS2, C11orf71, NSD1, ZFP36L1, KIAA0753, WASL, NSD2, UBE2W, TM2D3, FAM120AOS, RPIA, WDR36, CELF1, IL6R, PPP4R2, BTG1, WNK1, NR3C1, TAF1A, TSLP, SUB1, AKAP11, ADAMTS9, DCAF4L1, CALCR, PAPOLA, PPHLN1, ERLIN2, QSER1, MFNG, CXorf38, EID2B, MPLKIP, ZKSCAN8, OGT, NF1, CHORDC1, SUCO, CCNG1, ZNF141, SRSF1, ALG13, PAPPA, CGGBP1, GPNMB, C19orf25, GASK1B, TKT, TRIO, HMGA2, ZNF226, FADD, TPR, H2AC6, RND3, TCERG1, TSC22D2, SLC7A11, LRP10, DCAF7, PDSS2, LAMA4, H2BC9, ZNF451, ARRDC3, SESN2, NABP1, WDR3, ELL2, APPBP2, MRPS25, TMEM68, SLC4A7, CREB3L2, VGLL3, PLSCR1, ZNF566, NRAS, PARD6B, OTUD6B, THAP1, BCL10, ZNF263, JRKL, TNRC6A, TMEM67, ATF1, ZBTB21, GRPEL2, ZNF267, ANKRD13C, GNA13, RGS2, CTTNBP2NL, ATF7IP, ZFC3H1, HCFC2, KLF5, FAM193A, TMEM236, CEACAM6, DCLK1, RMND5A, RBM4, USP38, PKIA, SNRNP48, PABIR1, MAP3K2, ITGB8, GXYLT1, CHMP2B, TRMT13, MOSPD1, ZBTB6, GRK5, FBLN1, RIT1, DSE, PFDN6, ZNF254, ARGLU1, ZNF234, CLK4, DUSP6, FLOT1, DDTL, CCDC71L, NUP42, BCL2L1, BRWD1, DMAC1, PHLDB2, PLEKHS1, TBC1D23, PTHLH, GRHL2, ARL8B, SOX6, UQCC4, HSPA13, CPNE3, ZNF101, ZSWIM7, DIO2, USP15, RBM12, MSL2, GABRE, DUSP3, TXNRD1, C12orf76, PRKAR1A, LYSET, PRR3, RBM25, BIRC5, TMEM167B, MET, ADTRP, TMEM140, ARL14, DDAH1, RBM14, NID1, CDC50B, EIF5, ESCO1, PNISR, MSANTD4, UTP23, TMEM42, PDE7A, RBM12B, PNRC2, YWHAE, IL6ST, NXT2, NHS, ARL4A, PTP4A1, SNX19, ANKRD36
